Paper: PMC10717810
Source: Rummagene, which extracts columns of genes from supplementary tables. Genes are given as human symbols even where the study used another organism, and not in the table's order.

Column: 12920_2023_1745_MOESM4_ESM.xlsx-1-_IPPGE-Unnamed_2
Caption: identified as biomarkers in biological databases and previous studies is highlighted in Supplementary Table S**4**  Additional file 4: Table S4. IPPGE gene characterization
Genes (25): AGR2 CD9 CEACAM6 COL11A1 CRISP3 DSP FERMT2 GGCT HIF1A LMO3 MAGED2 MAPK6 MSMO1 MXRA5 NANS PCOLCE2 PROM1 RBBP7 SUCO TOP2B TOX3 TPD52 TRPS1 TSPAN13 VIM

Column: 12920_2023_1745_MOESM4_ESM.xlsx-1-_IPPGE-Unnamed_3
Caption: identified as biomarkers in biological databases and previous studies is highlighted in Supplementary Table S**4**  Additional file 4: Table S4. IPPGE gene characterization
Genes (25): ABCD3 ACTR3 CBX1 CBX3 CCDC47 DNAJC12 ECT2 EPCAM FN1 GALNT7 GATA3 GCH1 HNRNPA2B1 KRT18 MRPL3 PCNA POSTN PRDX1 SCGB2A2 SDC1 SDC4 SLC38A1 SPP1 TASOR2 VAMP8

Column: 12920_2023_1745_MOESM4_ESM.xlsx-1-_IPPGE-Unnamed_4
Caption: identified as biomarkers in biological databases and previous studies is highlighted in Supplementary Table S**4**  Additional file 4: Table S4. IPPGE gene characterization
Genes (25): ATP1B1 AUTS2 CNIH4 CXADR DCPH1 DENR DTL EIF3H ENAH FNBP1L LUM MMP7 NPTN PLAAT4 PLK2 PRSS23 PXDN PYGL SH2B2 SLC20A1 SLC39A6 SNRPG STK26 TDG TOB1

Column: 12920_2023_1745_MOESM4_ESM.xlsx-1-_IPPGE-Unnamed_5
Caption: identified as biomarkers in biological databases and previous studies is highlighted in Supplementary Table S**4**  Additional file 4: Table S4. IPPGE gene characterization
Genes (24): ATP8B1 CCT3 CD24 CDH1 COL1A2 COL4A5 CYCS FHL1 H2AZ1 HMGB2 KPNA2 KRT14 KRT15 KRT19 KRT8 LTF MELK MUC1 ODF4 PRC1 SLC2A10 SPINT2 TACSTD2 TMEM123

Column: 12920_2023_1745_MOESM4_ESM.xlsx-1-_IPPGE-Unnamed_6
Caption: identified as biomarkers in biological databases and previous studies is highlighted in Supplementary Table S**4**  Additional file 4: Table S4. IPPGE gene characterization
Genes (23): ACACB ACAT1 AZGP1 CADM1 CD44 CHRDL1 CYLD ETFB FOXN3 ITIH5 MCAM MEST MGLL MYOM1 NDRG1 RGCC SASH1 SORBS1 SRPX STAT3 TF TGFBR3 TNS1

Column: 12920_2023_1745_MOESM4_ESM.xlsx-1-_IPPGE-Unnamed_7
Caption: identified as biomarkers in biological databases and previous studies is highlighted in Supplementary Table S**4**  Additional file 4: Table S4. IPPGE gene characterization
Genes (21): AADAC ALDH2 CAT CCL8 CDKN2C CRYAB EFEMP1 EHBP1 G0S2 GHR ITGB1BP1 KANK1 LDHB MMD PLSCR4 PMP22 RARRES2 SLC22A2 SOBP SPARC TXNIP

Column: 12920_2023_1745_MOESM4_ESM.xlsx-1-_IPPGE-Unnamed_8
Caption: identified as biomarkers in biological databases and previous studies is highlighted in Supplementary Table S**4**  Additional file 4: Table S4. IPPGE gene characterization
Genes (23): ABCA8 AKAP12 AOC3 ASS1 ATG5 CDK4 CDO1 CXCR4 FOSB GNG11 MDM2 NRBP1 PDGFB PDZD2 PFN1 PPARG PPP1R1A RBP4 SUCLA2 TNIP1 TST UHRF1 WASF3

Column: 12920_2023_1745_MOESM4_ESM.xlsx-1-_IPPGE-Unnamed_9
Caption: identified as biomarkers in biological databases and previous studies is highlighted in Supplementary Table S**4**  Additional file 4: Table S4. IPPGE gene characterization
Genes (24): ADAMTS1 ADAMTS5 ADM AKR1C2 ANGPT1 ANGPTL4 C2CD2 CA9 CD274 COX7A1 CXCL12 FABP5 FUT1 GPD1 IFNA5 IGFBP6 LIN28A MMP9 MT-CO2 PIEZO2 PLIN1 SVEP1 TMEM100 TUG1

Column: 12920_2023_1745_MOESM4_ESM.xlsx-1-_IPPGE-Unnamed_10
Caption: identified as biomarkers in biological databases and previous studies is highlighted in Supplementary Table S**4**  Additional file 4: Table S4. IPPGE gene characterization
Genes (20): ADH1B ADH1C ADIPOQ AKR1C1 AKR1C3 CBLB CCDC69 CLDN5 COL15A1 GPX3 HBB HDAC2 LEP LPL MAOA MT1X PLAAT3 ST6GAL2 SYNE3 USP9X

Column: 12920_2023_1745_MOESM4_ESM.xlsx-2-_Literature_review-Gene_Symbol
Caption: identified as biomarkers in biological databases and previous studies is highlighted in Supplementary Table S**4**  Additional file 4: Table S4. IPPGE gene characterization
Genes (208): AADAC ABCA8 ABCD3 ACACB ACAT1 ACTR3 ADAMTS1 ADAMTS5 ADH1B ADH1C ADIPOQ ADM AGR2 AKAP12 AKR1C1 AKR1C2 AKR1C3 ALDH2 ANGPT1 ANGPTL4 AOC3 ASS1 ATG5 ATP1B1 ATP8B1 AUTS2 AZGP1 C2CD2 CA9 CADM1 CAT CBLB CBX1 CBX3 CCDC47 CCDC69 CCL8 CCT3 CD24 CD44 CD9 CDH1 CDK4 CDKN2C CDO1 CEACAM6 CHRDL1 CLDN5 CNIH4 COL11A1 COL15A1 COL1A2 COL4A5 COX7A1 CRISP3 CRYAB CXADR CXCL12 CXCR4 CYCS CYLD DCPH1 DENR DNAJC12 DSP DTL ECT2 EFEMP1 EHBP1 EIF3H ENAH EPCAM ETFB FABP5 FERMT2 FHL1 FN1 FNBP1L FOSB FOXN3 G0S2 GALNT7 GATA3 GCH1 GGCT GHR GNG11 GPD1 GPX3 H2AZ1 HBB HDAC2 HIF1A HMGB2 HNRNPA2B1 IFNA5 IGFBP6 ITGB1BP1 ITIH5 KANK1 KPNA2 KRT14 KRT15 KRT18 KRT19 KRT8 LDHB LEP LIN28A LMO3 LPL LTF LUM MAGED2 MAOA MAPK6 MCAM MDM2 MELK MEST MGLL MMD MMP7 MMP9 MRPL3 MSMO1 MT-CO2 MT1X MUC1 MXRA5 MYOM1 NANS NDRG1 NPTN NRBP1 ODF4 PCNA PCOLCE2 PDGFB PDZD2 PFN1 PIEZO2 PLAAT3 PLAAT4 PLIN1 PLK2 PLSCR4 PMP22 POSTN PPARG PPP1R1A PRC1 PRDX1 PROM1 PRSS23 PXDN PYGL RARRES2 RBBP7 RBP4 RGCC SASH1 SCGB2A2 SDC1 SDC4 SH2B2 SLC20A1 SLC22A2 SLC2A10 SLC38A1 SLC39A6 SNRPG SOBP SORBS1 SPARC SPINT2 SPP1 SRPX ST6GAL2 STAT3 STK26 SUCLA2 SUCO SVEP1 SYNE3 TACSTD2 TASOR2 TDG TF TGFBR3 TMEM100 TMEM123 TNIP1 TNS1 TOB1 TOP2B TOX3 TPD52 TRPS1 TSPAN13 TST TUG1 TXNIP UHRF1 USP9X VAMP8 VIM WASF3
